Source: Rummagene, which extracts columns of genes from supplementary tables. Genes are given as human symbols even where the study used another organism, and not in the table's order.

Genes (670): AARS1, AASDHPPT, ABCA10, ABCB1, ABCE1, ABCF1, ABLIM3, ABRACL, ACAT1, ACAT2, ACLY, ACOT13, ACOT7, ACSL3, ACTA2, ACTB, ACTN1, ACTR2, ACTR3, ADAM17, ADH5, ADK, AHCY, AHSA1, AK2, AK6, AKR1A1, AKR1C3, ALDH18A1, ALDH9A1, ALDOA, AMN, ANP32A, ANP32B, ANXA1, ANXA11, ANXA2, ANXA6, ANXA7, AP2B1, AP3B1, APC2, APEX1, APRT, ARF1, ARHGDIA, ARHGDIB, ARHGEF1, ARL1, ARL6IP1, ARL8B, ARPC2, ARPC3, ASNS, ATIC, ATP1A1, ATP1B3, ATP2A2, ATP5F1A, ATP5F1B, ATP5F1C, ATP5F1E, ATP5ME, ATP5MG, ATP5PB, ATP5PO, ATP6V1A, ATP6V1B2, ATP6V1G1, AUTS2, BAG2, BANF1, BASP1, BCAT1, BET1, BLMH, BLTP2, BLVRB, BOLA2, BTF3, BZW1, C12orf57, C1QBP, C4A, CACYBP, CAD, CALM1, CALR, CAND1, CANX, CAP1, CAPNS1, CAPRIN1, CAPZA1, CAPZB, CARHSP1, CBR1, CBX3, CCDC144A, CCSER1, CCT2, CCT3, CCT4, CCT5, CCT6A, CCT7, CCT8, CDC42, CES1, CFAP69, CFL1, CHORDC1, CKAP5, CKB, CLIC1, CLIC4, CLNS1A, CLTC, CMPK1, CNBP, CNN3, CNTRL, COMT, COPS3, CORO1C, COX5A, COXFA4, CPA5, CPNE1, CPSF3, CRMP1, CS, CSDE1, CSE1L, CSK, CSNK1A1, CSRP1, CSTB, CSTF2T, CTNND1, CTPS1, CUTA, CYB5B, CYRIB, DBI, DBN1, DDAH2, DDX1, DDX19A, DHCR24, DHPS, DIAPH1, DLAT, DLD, DLG1, DMD, DNAH5, DNAJA1, DNAJA2, DNAJB1, DNAJC8, DOK3, DPM1, DPP3, DPYSL2, DPYSL3, DPYSL5, DTX3L, DTYMK, DUT, DYNLRB1, EEF1A1, EEF1B2, EEF1D, EEF1E1, EEF1G, EEF2, EIF2S1, EIF2S2, EIF2S3, EIF3A, EIF3E, EIF3G, EIF3I, EIF3J, EIF3M, EIF4A1, EIF4G1, EIF4G2, EIF4H, EIF5, EIF5A, EIF5B, EME1, ENAH, ENO1, ENO2, ENO3, ENPP2, ENY2, EPB41, ERH, ERP29, ESYT1, ETF1, ETFA, EYA2, EZR, FABP5, FADS2, FASN, FASTKD4, FDFT1, FDPS, FHIT, FIS1, FKBP3, FKBP4, FLNA, FSCN1, FTL, G6PD, GABARAPL2, GANAB, GAPDH, GART, GATD3, GDI2, GET3, GFM1, GFPT1, GLB1, GLO1, GLRX3, GMFB, GMPS, GNB1, GNPDA1, GNPNAT1, GOPC, GOT1, GOT2, GPI, GRID1, GRSF1, GSPT1, GSR, GSTM3, GSTM4, H1-3, H2AC4, H2AX, H2BC12, H4C1, HACD3, HADH, HADHA, HADHB, HDGF, HDHD2, HINT1, HK1, HMGB1, HNRNPA1, HNRNPAB, HNRNPK, HOXB3, HPRT1, HSD17B10, HSD17B12, HSP90AA1, HSP90AB1, HSP90B1, HSPA1B, HSPA4, HSPA5, HSPA8, HSPA9, HSPD1, HSPE1, HSPH1, HYOU1, IDH1, IDH2, IDI1, IGF2BP1, IL1RAP, IMPDH1, IMPDH2, IPO5, IPO9, IQGAP1, ISOC2, ITGA1, ITGB1, ITIH3, ITPA, KIF4B, KPNB1, KRT1, LAMP1, LAMTOR5, LAP3, LARS1, LDHA, LDHB, LHX1, LONP1, LRRC40, LRRC59, LTA4H, LZIC, MAPRE1, MARCKSL1, MAT2A, MAT2B, MCM2, MCM3, MCM4, MCM5, MCM6, MCM7, MCMBP, MCRIP1, MCTS1, MDH1, MDH2, ME1, ME2, MFHAS1, MGA, MIF, MLLT11, MPST, MRI1, MRPL14, MSN, MTCH2, MTHFD1, MTPN, MYCN, MYDGF, MYG1, MYH1, MYL6, NAA10, NAA15, NAA50, NACA, NAMPT, NAP1L1, NAP1L4, NAPA, NARS1, NASP, NAXE, NCAPH, NDUFA5, NDUFA6, NDUFAB1, NIT2, NME1, NME2, NNT, NOLC1, NOSIP, NPC2, NPM1, NRDC, NUCB1, NUCLEOLIN, NUDC, NUDT1, NUDT5, NUP155, NUTF2, OLA1, OTUB1, OXCT1, P4HB, PA2G4, PABPC1, PAFAH1B2, PAFAH1B3, PAICS, PAK2, PAPSS1, PARK7, PARP1, PARVA, PBDC1, PCBP2, PCDHA6, PCDHGA12, PCDHGC4, PCNA, PCYT1B, PDCD10, PDCD5, PDCD6IP, PDIA3, PDIA4, PDIA6, PEA15, PEBP1, PFAS, PFDN2, PFDN5, PFKL, PFKP, PFN1, PFN2, PGAM1, PGD, PGK1, PGK2, PGM2, PHB1, PHB2, PHGDH, PIR, PKHD1, PKM, PLPBP, PNP, PNPLA4, POFUT1, POMT1, POR, POU3F1, PPA1, PPIB, PPM1G, PPP1CB, PPP2R1A, PPT1, PRDX2, PRDX3, PRDX5, PRDX6, PRKCSH, PRMT1, PRMT5, PRPS2, PSAP, PSAT1, PSMA1, PSMA2, PSMA3, PSMA4, PSMA5, PSMA6, PSMA7, PSMB1, PSMB3, PSMB5, PSMB6, PSMB7, PSMC2, PSMC3, PSMC4, PSMC6, PSMD1, PSMD11, PSMD13, PSMD2, PSMD7, PSMD8, PSME2, PSMG3, PTGES3, PTMA, PTMS, PTPA, PTPN11, PUF60, PYCR1, PYCR2, PYGB, QSOX2, RAB11B, RAB14, RAB18, RAB1B, RAB21, RAB2A, RAB5A, RAB5B, RAB5C, RAC2, RACK1, RAD23A, RAD23B, RAF1, RAN, RANBP1, RANGAP1, RAP1B, RASSF9, RBBP7, RBM25, RCN1, RHOA, RICTOR, RO60, RPA3, RPL10, RPL11, RPL13, RPL14, RPL15, RPL17, RPL18, RPL21, RPL24, RPL27, RPL28, RPL3, RPL31, RPL38, RPL4, RPL5, RPL8, RPL9, RPLP0, RPLP1, RPLP2, RPN1, RPS10, RPS11, RPS12, RPS13, RPS15A, RPS16, RPS17, RPS18, RPS19, RPS2, RPS23, RPS24, RPS3, RPS3A, RPS5, RPS7, RPS9, RPSA, RRM1, RTN1, RUVBL1, RUVBL2, SAE1, SAR1A, SASH1, SCRN1, SCRN3, SDCBP, SDHA, SEC23IP, SERPINH1, SET, SF3A2, SF3B2, SFXN1, SGTA, SHMT2, SLC25A3, SLC25A5, SLC25A6, SLC3A2, SLMAP, SMC2, SOD2, SORD, SPECC1, SRP9, SSB, SSRP1, ST13, STAB1, STIP1, STMN1, STRAP, SUGT1, SYNCRIP, TAC1, TAGLN2, TALDO1, TARDBP, TARS1, TARS3, TBCA, TCP1, TFG, TFRC, THOP1, THY1, TIMM44, TIMM50, TIMM9, TIPIN, TKT, TLN1, TMED10, TMEM263, TMPO, TMPRSS11A, TPI1, TPM3, TPM4, TPT1, TRA2B, TRAP1, TRMT112, TRUB1, TSC22D4, TSN, TSNAX, TTLL12, TUBA1C, TUBA4A, TUBB, TUBB3, TUBB4B, TUBB6, TUFM, TXNDC12, TXNDC17, TXNDC5, TXNL1, TYMS, UAP1, UBA1, UBA2, UBA6, UBE2D3, UBE2K, UBE2N, UBE2S, UBE2V1, UBXN1, UCHL1, UGT3A2, UMPS, UQCRC2, USP5, UTP11, VARS1, VCP, VDAC1, VDAC2, VDAC3, VPS29, WARS1, WDR1, XPNPEP1, XPO1, XRCC5, XRCC6, XRRA1, YARS1, YBX1, YES1, YWHAB, YWHAE, YWHAG, YWHAH, YWHAQ, YWHAZ, ZMPSTE24, ZNF703
Column: cd-20-1690_supplementary_table_s1_suppst1.xlsx-Supplementary_Table_1A-IL1RAP_interactome_in_A673
Caption: Click here for additional data file

Genes (22): ATP5MG, DNAJA1, DPM1, FADS2, FLNA, H2BC12, H4C1, IL1RAP, MCM3, MCM5, PHB1, PHB2, RPL24, RPL27, RPL28, RPL8, RPS13, RPS16, RPS3, SLC25A5, SLC3A2, TFRC
Column: cd-20-1690_supplementary_table_s1_suppst1.xlsx-Supplementary_Table_1B-IL1RAP_interactome_Hits_1_peptide_1_5-fold
Caption: Click here for additional data file

Genes (1294): A2M, AACS, AAMP, AAR2, AARS1, AASS, ABCB10, ABCC1, ABCF1, ABCF2, ABHD6, ABRACL, ABRAXAS1, ABTB2, ACADM, ACADVL, ACAP2, ACAT1, ACO2, ACOT8, ACOX1, ACP2, ACSL3, ACTN4, ACTR10, ACTR1A, ACVR1, ADSS2, AFF4, AGL, AGO1, AGPAT3, AGPS, AHCYL1, AHNAK, AIFM1, AIMP1, AIMP2, AIP, AK2, AK3, AK4, AK6, AKAP10, AKAP12, AKR1A1, AKR1C3, ALCAM, ALDH18A1, ALDH1B1, ALDH2, ALDH3A2, ALDH4A1, ALDH7A1, ALG3, ALG5, ALG6, ALG8, ALPL, ALYREF, AMN1, ANKFY1, ANKMY2, ANO6, ANP32B, ANP32E, ANXA1, ANXA11, ANXA2, ANXA6, AP3B1, AP3D1, AP4M1, APCDD1, APOB, APRT, AQR, ARF5, ARG2, ARGLU1, ARHGDIB, ARHGEF1, ARHGEF11, ARHGEF40, ARL2BP, ARL3, ARMC10, ARMCX3, ARPC1A, ARPC1B, ARRB1, ARV1, ASAP1, ASH2L, ASMTL, ASNS, ATAT1, ATF7, ATG4B, ATL1, ATL2, ATOX1, ATP13A1, ATP13A3, ATP2B4, ATP5F1A, ATP5F1B, ATP5ME, ATP5PD, ATP5PF, ATP5PO, ATP6V0A2, ATRX, ATXN7L3B, AUP1, B4GALT1, BAG2, BANF1, BCAP29, BCAT2, BCLAF1, BCS1L, BLMH, BLVRA, BLVRB, BMPR1A, BOD1L1, BOLA2, BOP1, BRAT1, BTAF1, BUB1B, C1GALT1, C1GALT1C1, C1QBP, C1orf35, CACNA2D1, CAD, CADM1, CALD1, CALM1, CALU, CAPG, CAPN1, CAPN15, CAPN2, CAPN7, CAPNS1, CAPRIN1, CASK, CASP3, CAV1, CAV2, CBR3, CBX3, CBX5, CC2D1B, CCDC90B, CCNB1, CCND1, CCNY, CD248, CD59, CD63, CDC20, CDC45, CDK11B, CDK5, CDKN2C, CEMIP2, CENPE, CENPV, CEP43, CEP44, CEP78, CEP97, CFAP20, CGGBP1, CHCHD2, CHCHD3, CHD2, CHD3, CHD4, CHD7, CHD9, CHEK1, CHMP5, CHPF, CHTOP, CIP2A, CISD1, CKAP4, CKB, CKMT1A, CLASRP, CLCN7, CLEC16A, CLGN, CLIC1, CLIC4, CLK1, CLK3, CLK4, CLMN, CLN5, CLN8, CLPP, CLPTM1, CLPTM1L, CLUH, CMTM3, CNN3, CNOT7, CNPY4, CNTNAP1, COASY, COMMD3, COMT, COPG1, CORO1A, CORO1C, COTL1, COX5A, CPD, CPEB3, CPNE1, CPSF6, CPSF7, CPT1A, CPVL, CRAT, CRELD1, CSDE1, CSNK1A1, CSNK1E, CSNK1G3, CSRP1, CSTB, CTDSPL2, CTH, CTIF, CTR9, CUX1, CUX2, CXADR, CYC1, CYP20A1, CYP2C19, CYP51A1, CYRIA, CYRIB, DAP, DAP3, DAPK1, DAZAP1, DBI, DCAF6, DCBLD2, DCLK1, DCPH1, DCTN2, DCTN3, DCUN1D5, DCXR, DDAH2, DDI2, DDR1, DDR2, DDT, DDX21, DDX23, DDX27, DDX28, DDX31, DDX46, DDX5, DDX54, DDX56, DDX6, DEK, DERL2, DHCR7, DHRS13, DHX34, DHX37, DHX38, DKC1, DLG2, DLG3, DLGAP1, DLST, DNAAF5, DNAH3, DNAH5, DNAJA1, DNAJC1, DNAJC12, DNAJC25, DNASE2, DNM1L, DNMT1, DPY19L1, DPY30, DPYSL3, DR1, DRAP1, DSTN, DUT, DYNC1H1, DYNC2H1, DYNC2I1, DYNLL2, DYNLRB1, EBNA1BP2, ECE1, ECI2, EEA1, EEF1A2, EEF1B2, EEF2, EFHD2, EFNB1, EI24, EIF2AK2, EIF2AK3, EIF2B2, EIF2S2, EIF2S3, EIF3A, EIF3B, EIF3CL, EIF3G, EIF3I, EIF3L, EIF4A1, EIF4A2, EIF4EBP1, EIF4G2, EIF4H, EIF5, EIF5A, EIF5B, EIPR1, ELAC2, ELP6, EMB, EMD, EML4, EMP3, ENG, ENO1, ENO2, ENPP1, ENSA, EPB41, EPB41L2, EPHA2, EPHA7, EPHX1, EPM2AIP1, EPPK1, EPS15, ERCC5, ERGIC3, ERH, ERI1, ERLIN1, ERLIN2, ERO1A, ERP29, ETFA, ETFB, ETNK1, EXT2, EXTL3, EZR, F11R, F2R, FADS2, FADS3, FAHD2A, FAM8A1, FAN1, FANCD2, FANCI, FAR1, FBXO3, FDFT1, FDPS, FDX1, FDXR, FH, FHOD1, FKBP14, FKBP1A, FKBP8, FLNB, FLOT1, FLOT2, FMNL2, FOCAD, FRA10AC1, FRK, FSD1, FTL, FTSJ3, FUBP1, FUBP3, FZD8, G6PD, GAA, GALNT13, GALNT2, GALNT4, GALNT7, GAMT, GAP43, GATAD2B, GATD1, GATM, GBA2, GCSH, GEMIN2, GEMIN4, GFPT1, GFRA2, GGCX, GID4, GJA1, GK, GLB1L2, GLMN, GLO1, GLOD4, GLRX5, GLS, GMPS, GNA11, GNAI2, GNAQ, GNB2, GNE, GNG12, GNG5, GNL3, GNPDA1, GNPNAT1, GNS, GOT2, GPATCH8, GPD1L, GRHPR, GRN, GRPEL1, GRWD1, GSK3A, GSS, GSTM1, GSTM3, GSTM4, GTF2A1, GTPBP4, GTPBP6, GYG1, GYS1, H1-1, H1-10, H1-2, H1-3, H1-5, H2AX, H2AZ1, H3-3A, H4C1, HADH, HADHA, HADHB, HAUS8, HCLS1, HDAC6, HDGF, HDGFL2, HDGFL3, HEATR3, HECTD1, HECTD4, HIBCH, HINT1, HINT2, HIP1, HIP1R, HK1, HK2, HLA-A, HLTF, HMBS, HMGA1, HMGA2, HMGB1, HMGB2, HMGB3, HMGCL, HMGCS1, HMGN1, HMGN4, HMOX2, HNRNPA2B1, HNRNPAB, HNRNPD, HNRNPK, HNRNPL, HNRNPR, HP1BP3, HPCAL1, HSBP1, HSD17B4, HSD17B7, HSPA1B, HSPA4L, HSPA5, HSPA8, HSPA9, HSPB1, HSPBP1, HSPD1, HSPE1, HSPG2, HYOU1, IARS2, IDH1, IFI16, IFRD1, IGF1R, IGF2BP3, IGFBP2, IGSF3, IL1RAP, ILF3, ING1, INTS13, INTS14, INTS3, IPO4, IPO5, IPO7, IPO8, IQCB1, IQGAP2, IRF2BPL, ISG15, ISYNA1, ITGA2, ITGA5, ITGB5, ITIH3, ITM2A, ITM2C, ITPA, IVNS1ABP, IWS1, JADE3, JAG1, JAK1, JAM2, KCNQ5, KCTD12, KDM1A, KHDRBS1, KHK, KIF1A, KIF21A, KIF4A, KLC1, KLHDC4, KMT2A, KPNA2, KSR1, LAMA3, LAMP1, LAMTOR5, LCLAT1, LDAH, LDHA, LEO1, LETM1, LGALS1, LIG1, LIPA, LIPI, LMAN2L, LMNA, LONP1, LPIN1, LRP1, LRRC59, LRRC8A, LSM5, LSM6, LYAR, M6PR, MACO1, MACROD1, MAGOH, MAGT1, MAN2A1, MANEA, MANF, MAP1B, MAP1LC3B2, MAP2K3, MAP4, MAP4K4, MAPK9, MARCHF6, MARCKS, MAT2A, MATR3, MAU2, MBOAT7, MCAM, MCM2, MCM3, MCM5, MCM6, MCM7, MCU, MDH1, MDH2, MDK, MDN1, ME2, MEAK7, MED1, MED22, MED28, METTL15, METTL2B, MGAT1, MGAT2, MICOS13, MIF, MIS18BP1, MKI67, MKLN1, MKRN2, MLH3, MOB1B, MOGS, MOV10, MPST, MPZL1, MRPL12, MRPL24, MRPL50, MRPS5, MRTO4, MSI2, MSMO1, MT-CO2, MTCL3, MTDH, MTPAP, MTPN, MTX2, MYL6, MYL6B, MYO1B, MYO1C, NAA15, NAA40, NACA, NAMPT, NARS1, NASP, NAT14, NAXE, NCAM1, NCDN, NCOA5, NCS1, NDNF, NDUFA2, NDUFA7, NDUFAB1, NDUFAF2, NDUFB9, NDUFS7, NDUFS8, NDUFV2, NECAP1, NEDD1, NEFM, NEK1, NEMF, NENF, NEO1, NFIC, NFKB2, NFYB, NHLRC2, NIBAN1, NIFK, NIPBL, NIPSNAP1, NMD3, NME4, NNT, NOAZFP, NOL11, NOS1, NPC2, NPEPPS, NPM1, NPTN, NPW, NR0B1, NR2C2AP, NR3C2, NRAP, NRCAM, NRDC, NRM, NRP1, NSA2, NSD2, NSFL1C, NT5C2, NT5C3A, NT5DC1, NT5DC2, NUCKS1, NUCLEOLIN, NUDCD2, NUDT1, NUDT21, NUP88, NUS1, NXF1, OAS1, OAS3, OAT, OBSL1, OCIAD2, OCLN, ODR4, OLA1, OSBP, OSBPL8, OXCT1, OXSM, P4HA1, PADI2, PAF1, PAFAH1B2, PAFAH1B3, PAK1IP1, PALM, PALM3, PAM, PAPPA, PARK7, PARP1, PC, PCCB, PCDH7, PCDHB11, PCK2, PCMT1, PCNA, PDCD4, PDCD5, PDCD6, PDGFRB, PDHX, PDIA6, PDLIM5, PDLIM7, PDXDC1, PEBP1, PES1, PEX11B, PEX14, PFDN1, PFDN2, PFDN5, PFDN6, PFKL, PFKM, PFKP, PFN1, PGGT1B, PGK1, PGK2, PGLS, PGM2, PGM2L1, PGRMC1, PHB1, PHB2, PHC2, PHF6, PHGDH, PHIP, PHOSPHO1, PHRF1, PIEZO1, PIGG, PIK3CG, PIP4K2C, PIR, PKM, PKP1, PLA2G4A, PLAUR, PLEC, PLIN3, PLK1, PLOD3, PLS1, PLS3, PLSCR3, PLXDC2, PNMA2, PNN, PNO1, PODXL, POLA1, POLE, POLE2, POLR1A, POLR1B, POLR1F, POLR2A, POLR2K, POU1F1, PPA1, PPCS, PPID, PPIE, PPIG, PPIH, PPIL4, PPIP5K2, PPM1F, PPOX, PPP1R14B, PPP1R1A, PPP1R2, PPP2R5C, PPP4R3B, PPT1, PRC1, PRDX2, PRDX5, PRDX6, PREB, PREP, PREX1, PRIM1, PRKAR1A, PRKAR2B, PRKCA, PRKRA, PRMT1, PRNP, PRORP, PRP4K, PRPF38A, PRR3, PRRT4, PRXL2A, PSAP, PSAT1, PSEN1, PSIP1, PSMA1, PSMB7, PSMC6, PSME1, PSME2, PSPH, PTCD1, PTGES2, PTGES3, PTGFRN, PTK7, PTMS, PTOV1, PTPRF, PTPRK, PTS, PTTG1IP, PUM3, PVR, PWP1, PYGL, QDPR, QPCTL, QSOX2, RAB12, RAB18, RAB27A, RAB28, RAB33B, RAB3A, RAB3D, RAB4B, RAB5B, RAB6A, RABGGTB, RABL6, RAD23B, RALB, RANBP1, RANBP6, RANGAP1, RAVER1, RBBP6, RBM25, RBM28, RBM34, RBMS1, RCN1, RCN2, REEP6, RET, REXO2, RFK, RGS10, RHEB, RHOJ, RIDA, RIF1, RINT1, RIOK1, RIPK1, RMP64, RNF139, RNF14, RNF149, RNF20, RNF5, RNF7, RNPEP, RNPS1, ROR1, RP2, RPF2, RPL10, RPL23, RPL23A, RPL24, RPL27A, RPL29, RPL3, RPL31, RPL32, RPL34, RPL37, RPL4, RPL7L1, RPL8, RPLP1, RPLP2, RPN2, RPP40, RPRD1B, RPS13, RPS19, RPS23, RPS8, RPTOR, RRAS, RRM1, RRM2, RRM2B, RRP12, RSBN1L, RSF1, RSL1D1, RSRC1, RSRC2, RTCA, RTF1, RTN4, RTN4RL2, RUFY2, RXRA, RXYLT1, SAFB2, SAR1B, SCAF8, SCAMP3, SCD, SCFD1, SCO1, SCP2, SCPEP1, SCRN1, SDAD1, SDCBP, SDHB, SEC11C, SEC23A, SEC24C, SEC24D, SEC63, SELENOF, SEPTIN6, SERBP1, SERPINB2, SERPINH1, SET, SETD1A, SETD7, SETDB1, SF3A2, SF3B2, SF3B5, SF3B6, SFT2D3, SGO2, SHMT1, SHMT2, SIL1, SIN3A, SKP1, SLC12A4, SLC12A7, SLC12A9, SLC15A2, SLC15A4, SLC16A1, SLC19A1, SLC1A3, SLC20A1, SLC23A2, SLC25A1, SLC25A10, SLC25A11, SLC25A21, SLC25A24, SLC25A26, SLC25A40, SLC25A51, SLC26A2, SLC29A1, SLC30A6, SLC33A1, SLC38A10, SLC38A2, SLC39A10, SLC39A14, SLC3A2, SLC43A1, SLC44A2, SLC4A2, SLC4A7, SLC5A6, SLC61A1, SLC6A6, SLC6A9, SLC7A5, SLIRP, SLK, SLTM, SMARCA4, SMARCAD1, SMG5, SMPD1, SMYD2, SNAP23, SNIP1, SNRPA, SNRPA1, SNRPB2, SNRPD2, SNW1, SNX17, SNX30, SOD2, SON, SPEN, SPR, SPRY4, SPTAN1, SPTBN1, SQLE, SREBF1, SREK1, SRI, SRPK2, SRPRB, SRRM1, SRSF1, SRSF11, SRSF4, SRSF7, SRSF9, SSRP1, STARD13, STARD7, STAT3, STEAP2, STEAP3, STIP1, STK39, STMN1, STOM, STRAP, STRN3, STRN4, STT3A, STT3B, STX10, STX18, SUN1, SUN2, SUPT16H, SUPT5H, SVIL, SWAP70, SYNCRIP, SYNJ2BP, SYS1, TAF2, TAGLN2, TAOK3, TAPBP, TBC1D24, TBC1D5, TBCA, TCEA1, TCF12, TCF3, TCOF1, TELO2, TENM1, TES, TEX10, TEX264, TEX30, TFAM, TFB2M, TFRC, TGFB1, THOC1, THOC2, THOC3, THRAP3, THYN1, TIFA, TIMM17A, TIMM50, TIMM9, TKFC, TM7SF2, TM9SF1, TM9SF2, TM9SF4, TMA16, TMED4, TMEM106C, TMEM115, TMEM131, TMEM161B, TMEM168, TMEM205, TMEM237, TMEM263, TMEM33, TMEM65, TMEM87A, TMEM87B, TMSB15A, TMSB4X, TMT1A, TMT1B, TMX2, TNFRSF10B, TNPO3, TNRC18, TOMM20, TOP1, TOP2B, TOPORS, TP53I11, TPD52, TPI1, TPM4, TRIM13, TRIM16, TRIM25, TRIP12, TRIP4, TRIP6, TRPM7, TSPAN11, TSPAN3, TSPAN6, TSPAN8, TSPO, TSR1, TST, TTYH2, TUBB, TUBB3, TUBB4A, TUSC3, TWF1, TXNDC12, TXNDC5, TXNL1, TXNRD1, TYK2, U2AF2, UAP1, UBA5, UBE2G1, UBE2J1, UBE2L3, UBE2N, UBE2T, UBE3C, UBE4B, UBQLN1, UBTF, UBXN1, UBXN4, UBXN7, UBXN8, UCHL1, UCHL3, UGT3A2, UHRF1, UPF1, UROD, USP10, USP13, USP28, USP33, USP42, UTP20, UTP4, VAPA, VARS1, VAT1, VBP1, VCP, VIM, VPS4A, VPS51, VPS52, VPS53, VRK1, VSNL1, VTI1A, VTN, WARS1, WDR1, WDR35, WDR4, WDR54, WDR55, WDR76, WDR77, WDR81, WLS, XPO5, YARS1, YBX3, YIPF3, YKT6, YME1L1, YTHDC1, YWHAQ, YWHAZ, ZBTB1, ZC3H13, ZC3H18, ZC3HAV1L, ZCCHC10, ZCCHC3, ZDHHC17, ZDHHC6, ZFAND6, ZFYVE16, ZMAT2, ZMPSTE24, ZNF281, ZNF451, ZNF593, ZNF638, ZRANB2
Column: cd-20-1690_supplementary_table_s2_suppst2.xlsx-shIL1RAP_39_pep_1_FDR_0_05-Protein
Caption: Click here for additional data file

Genes (1431): AACS, AAMP, AARS1, AATF, ABCB6, ABCB7, ABCB8, ABCC1, ABCD3, ABCF1, ABHD10, ABHD12, ABHD16A, ABRACL, ACACA, ACBD3, ACIN1, ACO2, ACOT2, ACOT8, ACOT9, ACOX3, ACP1, ACSL3, ACSL4, ACTN1, ACTR10, ACTR2, ACTR3, ADA, ADAM9, ADD1, ADD3, ADH5, ADK, ADNP, AFAP1, AGO2, AGPAT2, AGPAT5, AGPS, AHCTF1, AHCY, AHNAK, AIFM1, AIMP1, AIMP2, AK2, AKAP12, AKR1A1, AKR1B10, ALCAM, ALDH1B1, ALDH2, ALDH3A2, ALDH4A1, ALDH6A1, ALDH7A1, ALDOC, ALG1, ALG2, ALG8, ALPL, AMN1, AMPD2, ANKMY2, ANO10, ANO6, ANP32A, ANXA2, ANXA6, AP1S1, AP2A2, AP2M1, APCDD1, ARAP1, ARCN1, ARF4, ARF5, ARG2, ARGLU1, ARHGAP1, ARHGAP12, ARHGAP17, ARHGDIB, ARHGEF1, ARHGEF40, ARHGEF6, ARL10, ARL6IP1, ARL6IP5, ARMC10, ARPC1A, ARPC1B, ARPC2, ARPC3, ARPC4, ARPC5, ARRB1, ARV1, AS3MT, ASF1A, ASNS, ATAD2, ATG9A, ATL1, ATP11A, ATP13A1, ATP13A3, ATP1A1, ATP1A3, ATP2A2, ATP2B1, ATP2B4, ATP2C1, ATP5PD, ATP5PF, ATP6V0A1, ATP6V0A2, ATP6V0D1, ATP6V1A, ATP6V1B2, ATP6V1C1, ATP6V1E1, ATP6V1H, ATP7A, ATPAF2, ATXN10, ATXN3, AVL9, BANF1, BAX, BAZ1A, BAZ1B, BCAP31, BCAT2, BCLAF1, BCS1L, BDH2, BEND3, BET1, BIN1, BLMH, BLOC1S1, BLVRB, BMS1, BNIP1, BOD1L1, BOLA1, BOLA2, BOP1, BPNT1, BRIP1, BRK1, BRPF1, BSG, C1GALT1, CA8, CACHD1, CADM4, CADPS2, CALD1, CALM1, CALR, CAMKV, CAMLG, CAND1, CANX, CAPN1, CAPN7, CARNMT1, CAV2, CAVIN1, CBFB, CBR3, CCAR1, CCDC141, CCDC59, CCDC90B, CCNB1, CCND1, CCNL2, CCT2, CCT4, CCT7, CCT8, CD151, CD248, CD40, CD47, CD59, CD63, CDC42, CDCA2, CDH11, CDH2, CDIPT, CDK1, CDK2, CDK5, CDKN2C, CDS2, CDYL, CENPP, CEP192, CEP43, CEP44, CERS1, CERS6, CES1, CFAP20, CFAP57, CFDP1, CFL1, CFL2, CGGBP1, CHCHD2, CHCHD3, CHD1, CHD4, CHD8, CHD9, CHID1, CHKA, CHMP2B, CHMP4B, CHMP5, CHPF, CHTOP, CKB, CLCN3, CLCN7, CLDN1, CLIC1, CLIC4, CLK1, CLK3, CLMN, CLMP, CLSPN, CLTA, CLVS2, CMIP, CMTM3, CMTM4, CNDP2, CNN2, CNNM2, CNNM4, CNOT12, CNOT6, CNOT8, COA1, COA6, COG7, COLGALT1, COMMD3, COMMD7, COMMD9, COMT, COPS5, COX15, COX18, COX5A, CPD, CPNE1, CPOX, CPSF6, CPSF7, CPT1A, CRABP1, CRKL, CRLF1, CRMP1, CRNKL1, CRTAP, CS, CSDE1, CSK, CSRP1, CTCF, CTDP1, CTH, CTNNA1, CTNNB1, CTNND1, CTSB, CTSC, CUL4B, CUX2, CWC22, CXADR, CYB5R1, CYC1, CYRIB, DAB1, DAPK1, DARS2, DBI, DBN1, DCAF6, DCBLD2, DCLK1, DCPH1, DCTN2, DCTN3, DDR2, DDT, DDX10, DDX18, DDX21, DDX23, DDX28, DDX42, DDX46, DENR, DHCR24, DHFR, DHRS7B, DHX37, DIAPH1, DIDO1, DIRAS1, DIS3, DKC1, DLG2, DLGAP1, DLST, DLX6, DNAH3, DNAJB11, DNAJB4, DNAJC11, DNAJC5, DNMT1, DNTTIP2, DOLPP1, DPAGT1, DPF2, DPM1, DPP3, DPP7, DPY19L1, DPY30, DPYSL3, DPYSL5, DRG2, DUT, DYNC1H1, DYNC1LI2, DYNC2I1, DYNLRB1, DYNLT1, E2F4, EBNA1BP2, ECE1, ECH1, EEF1A2, EEF1AKMT2, EEF1B2, EFNB1, EHBP1L1, EHD4, EIF2B1, EIF2S2, EIF3A, EIF3B, EIF3CL, EIF3G, EIF4EBP1, EIF4H, ELAC2, ELOVL2, ELOVL4, EMC3, EMD, EMP3, ENDOD1, ENGASE, ENO1, ENPEP, ENPP1, ENSA, EPB41L2, EPHA2, EPHX1, EPPK1, ERAP1, ERGIC1, ERGIC3, ERH, ERI1, ERI3, ERLIN1, ESD, ESF1, ESYT1, ESYT2, ETFA, ETFB, ETNK1, EXO1, EXT2, EZR, F11R, FAABTP, FADS1, FADS2, FADS3, FAM111B, FAM114A2, FAM162A, FAM171A2, FAM234B, FAM3C, FAM91A1, FASN, FAT4, FBL, FBXL20, FBXO7, FDPS, FERMT2, FH, FHIP2A, FHL3, FIG4, FIS1, FKBP11, FKBP3, FKBP5, FLAD1, FLII, FLNA, FLNB, FLNC, FLOT2, FLRT2, FN1, FNBP1, FNBP4, FNDC3A, FREM2, FRK, FSCN1, FTH1, FTL, FTSJ3, FUBP1, FUBP3, FXR1, FZD3, G3BP1, G3BP2, G6PD, GAA, GALNT7, GANAB, GAP43, GART, GATM, GBA1, GBF1, GCLC, GDAP1, GDI2, GDPD1, GEMIN2, GET1, GFPT1, GGH, GHITM, GIGYF2, GINS3, GINS4, GJA1, GLB1L2, GLCE, GLO1, GLOD4, GLRX, GLRX5, GLTP, GLUD1, GMDS, GMFB, GNA11, GNA12, GNA13, GNAI1, GNAI2, GNAI3, GNAQ, GNE, GNG12, GNL3, GNPAT, GNPDA2, GNPTAB, GOLT1B, GOT2, GPAT4, GPATCH4, GPC4, GPD2, GPHRB, GPRIN1, GPX7, GRAMD4, GRHPR, GRIN2B, GRIPAP1, GRK2, GRWD1, GSTM3, GSTM4, GTF2A1, GTF2H2, GTF3C1, GTPBP4, GTPBP6, GUSB, GYG2, GYS1, H1-0, H1-1, H1-5, H2AZ1, HACD3, HADH, HCLS1, HDAC1, HDGFL2, HDLBP, HECTD1, HECTD4, HELLS, HEXB, HGS, HIBCH, HINT1, HINT2, HINT3, HK1, HK2, HLA-A, HLA-C, HM13, HMBS, HMCES, HMCN1, HMGA1, HMGB2, HMGB3, HMGCS1, HMGN1, HMGN2, HMGN5, HMOX1, HMOX2, HNRNPAB, HNRNPD, HNRNPF, HNRNPH3, HNRNPK, HSBP1, HSD17B12, HSD17B4, HSDL1, HSDL2, HSP90B1, HSPA5, HSPA8, HSPB1, HSPD1, HSPE1, HSPG2, HSPH1, HTATSF1, IDH1, IER3IP1, IFI16, IFITM3, IFNGR1, IGF1R, IGF2BP1, IGF2BP3, IGSF3, IKBIP, IL1RAP, IMMT, IMPACT, IMPDH1, INPP5B, INTS12, INTS13, INTS3, IPO4, IQGAP2, IQSEC1, IREB2, ISG20L2, ISOC1, ISYNA1, ITGA2, ITGB5, ITM2A, ITM2B, ITPA, ITPR2, ITPR3, ITPRIP, JAK1, JPT1, JUP, KDM2A, KDM5A, KDSR, KIF2A, KIF2C, KIF4A, KIF5B, KIT, KLC1, KLC2, KMO, KMT2A, KPNA3, KRI1, KRT18, LAMB1, LAMC1, LAMTOR1, LAMTOR2, LAMTOR3, LANCL1, LARP4, LARP7, LBR, LCLAT1, LCMT1, LCP1, LDHA, LDHB, LEMD3, LETM1, LETMD1, LGALS1, LIMA1, LIMS1, LINGO1, LIPA, LMAN1, LMAN2, LMNA, LMNB2, LMTK2, LONP1, LPCAT1, LPCAT3, LRBA, LRPAP1, LRRC42, LRRC47, LRRC59, LRRC8B, LRRC8C, LSAMP, LSM5, LSS, LTA4H, LUC7L2, LYN, LYPD1, LYPLA2, MAD1L1, MAD2L1, MADD, MAGOH, MAIP1, MAN2A1, MAN2B1, MAP1LC3B2, MAP2K6, MAPK8, MAPK9, MAPRE1, MAPRE2, MARCHF5, MAT2B, MAU2, MBOAT7, MCAM, MCCC2, MCM2, MCM3, MCM4, MCM5, MCM6, MCM7, MCTS1, MCU, MDC1, MDH1, MDH2, MEAK7, MECP2, MED12, MED28, MEMO1, MFAP1, MFF, MGST3, MICAL1, MICOS13, MIF, MKLN1, MLEC, MMUT, MOB1B, MOGS, MORC3, MPC2, MPDU1, MPI, MPV17, MRC2, MREG, MRPL12, MRPL9, MRPS5, MRTO4, MSMO1, MT-CO2, MTA2, MTA3, MTCH2, MTFP1, MTHFD1L, MTO1, MTPN, MTUS1, MTX1, MTX2, MTX3, MYH9, MYL6B, MYO18A, MYO1B, MYO1C, MYOF, MYOM2, NAA40, NAE1, NAGK, NAMPT, NAPRT, NARS1, NASP, NAT14, NAXE, NBDY, NCAM1, NCAM2, NCBP2AS2, NCKAP1L, NCOA5, NDC1, NDUFA10, NDUFA11, NDUFAB1, NDUFAF2, NDUFB11, NDUFS1, NDUFS2, NDUFS3, NEDD1, NEDD4, NEDD4L, NEFM, NEGR1, NEK4, NEMF, NEMP1, NENF, NEO1, NFIA, NGFR, NHEJ1, NHERF1, NHLRC2, NIBAN1, NIF3L1, NIFK, NIPSNAP1, NIT2, NMI, NNT, NOB1, NOL10, NOLC1, NONO, NOP2, NOP56, NOP58, NOS1, NPC1, NPEPPS, NPM1, NRCAM, NRDC, NSA2, NSD2, NSDHL, NSF, NT5C3A, NT5DC2, NTAN1, NTM, NUCLEOLIN, NUDCD2, NUDT11, NUDT5, NUMA1, NUP107, NUP133, NUP153, NUP188, NUP205, NUP98, NUTF2, NXF1, OAS3, OCIAD2, OGFOD1, OLFM2, OLFM3, OLFML3, OPA1, OPLAH, OXA1L, OXCT1, OXR1, P3H1, P3H2, P4HB, PABPC4, PAF1, PAFAH1B3, PAK1IP1, PALD1, PALM, PALM3, PARK7, PARL, PARVA, PBK, PC, PCCA, PCDH7, PCDHB2, PCF11, PCK2, PCLAF, PCYOX1, PCYT2, PDCD10, PDCD4, PDCD5, PDGFRB, PDIA4, PDIA5, PDIA6, PDLIM5, PDXK, PEBP1, PEG10, PEG3, PET100, PEX3, PFDN1, PFDN2, PFDN5, PFDN6, PFKM, PFN1, PGAM1, PGAP1, PGD, PGK1, PGLS, PGM1, PGM2, PGRMC1, PHF14, PHF6, PHGDH, PHLDB1, PHOSPHO1, PHRF1, PI4K2A, PIEZO1, PIP4P1, PIP4P2, PIP5K1C, PKP1, PLA2G4A, PLAA, PLBD2, PLEC, PLIN3, PLOD1, PLPP6, PLS1, PLSCR1, PNN, PNO1, PNPLA6, PNPT1, PODXL, PODXL2, POLA1, POLD3, POLE, POLR1A, POLR1B, POLR1E, POLR2A, POLR2G, PON2, POP1, POU3F2, PPA1, PPAN, PPIB, PPIH, PPIL4, PPP1R12A, PPP1R14B, PPP1R2, PPP1R7, PPP2R5D, PPP5C, PRAF2, PRDX2, PRDX4, PRDX5, PRDX6, PREB, PREP, PREX1, PRKACB, PRKAG1, PRKAR1A, PRKAR2A, PRKAR2B, PRKCB, PRKCSH, PRKD1, PRNP, PRPF40A, PRPS2, PRPSAP2, PRRC2C, PRRG1, PRXL2A, PSAP, PSAT1, PSMA5, PSMB5, PSMC6, PSMD8, PSMD9, PSME2, PSPC1, PSPH, PTCD1, PTGFRN, PTOV1, PTPN13, PTPRA, PTPRF, PTRH2, PTRHD1, PUDP, PVR, PWP1, PWWP2A, PYCR3, QPCTL, QPRT, RAB10, RAB13, RAB14, RAB18, RAB1A, RAB1B, RAB21, RAB24, RAB27A, RAB28, RAB2A, RAB2B, RAB33A, RAB33B, RAB35, RAB39A, RAB3A, RAB3B, RAB3D, RAB3IL1, RAB4B, RAB5A, RAB5B, RAB5C, RAB6A, RAB7A, RAB8A, RAB9A, RABAC1, RABGAP1, RABL6, RAC1, RAC2, RAD21, RANBP2, RANGAP1, RAP1A, RAP2A, RAP2B, RARS1, RASA1, RB1, RBBP6, RBM10, RBM15, RBM17, RBM28, RBM34, RBM39, RBP1, RCC1, RDH11, RDX, REEP4, REEP6, RELCH, RER1, RET, REXO1, RFC3, RFC5, RGS19, RHBDD1, RHEB, RHOQ, RHOT1, RHOT2, RIC8A, RIF1, RIOK1, RIPK1, RNF139, RNF185, RNF20, RNF213, RNF5, ROBO1, RP2, RPIA, RPN1, RPN2, RPRD1B, RPS6, RPS8, RRBP1, RRM1, RRP12, RRP9, RSBN1L, RSF1, RSL1D1, RSPRY1, RSRC2, RTN1, RTN3, RTN4, RTN4RL2, S100A11, S100A13, SACM1L, SACS, SAFB, SAFB2, SAMM50, SAR1B, SARAF, SART1, SAYSD1, SCAF1, SCAF4, SCAMP1, SCAMP2, SCAMP3, SCAMP4, SCCPDH, SCFD1, SCP2, SCRN1, SCYL1, SDF2L1, SDHB, SDHC, SEC11A, SEC11C, SEC14L1, SEC22B, SEC23A, SEC23B, SEC24C, SEC61A1, SEC63, SELENOF, SENP5, SEPTIN9, SERPINB2, SERPINB6, SERPINH1, SETD3, SF3B5, SFXN1, SGPL1, SGPP1, SGTA, SH3BGRL, SH3PXD2A, SIGMAR1, SKP1, SLC12A7, SLC15A2, SLC16A1, SLC16A7, SLC19A1, SLC1A4, SLC1A5, SLC25A1, SLC25A10, SLC25A13, SLC25A17, SLC25A19, SLC25A21, SLC25A24, SLC25A3, SLC25A32, SLC25A4, SLC25A40, SLC26A2, SLC27A4, SLC2A13, SLC30A6, SLC30A7, SLC30A9, SLC35F2, SLC35G2, SLC37A4, SLC38A1, SLC38A5, SLC38A9, SLC39A10, SLC39A7, SLC43A1, SLC43A3, SLC44A1, SLC44A2, SLC4A7, SLC5A6, SLC61A1, SLC6A6, SLC6A9, SLC7A1, SLC7A11, SLC8A2, SLTM, SMAD1, SMARCA4, SMARCB1, SMARCC1, SMC1A, SMC3, SMPD1, SMPD2, SMS, SNAP23, SNIP1, SNRNP27, SNRNP70, SNRPA1, SNRPD2, SORT1, SPAG9, SPATS2, SPCS1, SPCS2, SPG7, SPNS1, SPPL2A, SPR, SPRED1, SPTBN1, SRD5A3, SREBF2, SRI, SRPK1, SRPK2, SRRT, SRSF10, SRSF7, SRSF9, SSBP1, SSR3, STAG2, STARD13, STARD7, STEAP2, STING1, STK38, STMN1, STOM, STT3A, STT3B, STX12, STX16, STX4, STX6, STX7, STX8, SUB1, SUCLG1, SUCO, SUDS3, SUFU, SUGT1, SUPT5H, SUPT6H, SURF4, SUZ12, SV2A, SYNJ2BP, SYNPR, SYP, TAF5L, TALDO1, TAOK3, TAPT1, TBC1D24, TBC1D2B, TBC1D7, TBCA, TBL2, TCEA1, TCF12, TCP1, TENM1, TERF2, TEX264, TFRC, TGFB1, TGS1, THRAP3, THYN1, TIMM21, TIMM50, TIPIN, TIPRL, TJP1, TKFC, TM7SF2, TM9SF3, TM9SF4, TMCO1, TMED10, TMED4, TMED5, TMED7, TMEM106B, TMEM120B, TMEM128, TMEM143, TMEM160, TMEM161A, TMEM214, TMEM230, TMEM237, TMEM245, TMEM259, TMEM33, TMEM41A, TMEM43, TMEM50A, TMEM68, TMEM87A, TMSB4X, TMT1A, TMT1B, TMTC3, TMUB1, TMX1, TNC, TNFRSF10B, TOMM70, TP53I11, TPD52, TPD52L2, TPI1, TPP2, TPR, TRA2A, TRAPPC3, TRHDE, TRIM28, TRIP12, TSFM, TSPAN14, TSPAN8, TSPO, TSR1, TTC17, TTYH3, TUBA4A, TUBB, TUBGCP2, TUSC3, TXNDC12, TXNDC17, TXNRD1, TYK2, U2AF2, UBA1, UBA3, UBA5, UBAC2, UBE2D1, UBE2D3, UBE2K, UBE2L3, UBE2N, UBE2O, UBE3A, UBE3C, UBFD1, UBLCP1, UCHL1, UCHL3, UFM1, UGDH, UGT3A2, UHRF1, ULBP1, UQCRC1, UQCRC2, UQCRFS1, USE1, USP10, USP33, USP36, UTP14A, UTP18, UTP20, UTP4, VAMP7, VANGL2, VAPB, VARS1, VAT1, VBP1, VCL, VCP, VDAC3, VEZT, VIM, VIRMA, VKORC1, VKORC1L1, VPS29, VPS33B, VPS37B, VPS45, VSNL1, WAPL, WARS1, WASHC3, WASHC4, WASHC5, WDFY1, WDFY2, WDHD1, WDR11, WDR76, WDR81, XPO6, XPO7, XPOT, XXYLT1, YARS1, YARS2, YIF1A, YIF1B, YIPF3, YIPF4, YIPF5, YKT6, YLPM1, YME1L1, YOD1, YWHAB, YWHAQ, YWHAZ, ZC3H18, ZC3HAV1, ZC3HAV1L, ZCCHC3, ZCCHC4, ZMPSTE24, ZMYND11, ZNF106, ZNF326, ZNF512, ZNF598, ZNF638, ZNF687, ZNF706
Column: cd-20-1690_supplementary_table_s2_suppst2.xlsx-shIL1RAP_40_pep_1_FDR_0_05-Protein
Caption: Click here for additional data file

Paper: PMC8563374 (part 1 of 2)
